Source: Rummagene, which extracts columns of genes from supplementary tables. Genes are given as human symbols even where the study used another organism, and not in the table's order.

Genes (5): GAPDH, RPL18, RPL32, RPS16, SDHB
Column: insects-09-00018.nxml--Gene_Abbreviation; insects-09-00018.nxml--Delta-; insects-09-00018.nxml--Unnamed_6; insects-09-00018.nxml--Unnamed_8; insects-09-00018.nxml--Unnamed_10
Caption: by RPL32 (2.115), while the least stable genes were SDHB (4.162) and NADH (6.000) (**Table 5**)  Ranking of candidate reference genes according to stability values evaluated in development stages of A. sexdensRPS16RPL32RPL18GAPDHSDHBNADH

Paper: PMC5872283
